Paper: PMC7530992
Source: Rummagene, which extracts columns of genes from supplementary tables. Genes are given as human symbols even where the study used another organism, and not in the table's order.

Column: 41467_2020_18680_MOESM4_ESM.xlsx-figure_7-EIF3K
Genes (5): MOS, PABPC1L, TLE6, ZAR1L, ZP2

Column: 41467_2020_18680_MOESM4_ESM.xlsx-figure9-Unnamed_0
Genes (7): CNOT7, TUT4, SKP1, TEAD4, TUT7, CPAP, MYC

Column: 41467_2020_18680_MOESM4_ESM.xlsx-figure_S1-Unnamed_1
Genes (6): PABPC1L, MOS, EIF3K, ZP2, TLE6, ZAR1L

Column: 41467_2020_18680_MOESM4_ESM.xlsx-table_S4-Unnamed_0
Genes (5): CPAP, MYC, TUT4, SKP1, CNOT7
